Paper: PMC10822892
Gene lists read by software from the paper's tables and supplementary files (Rummagene). Names were converted to human gene symbols, whatever the organism studied; row order is not kept.

Column: fcimb-13-1336489.nxml-Table_7-Marker
Genes (28): BTLA CCR7 CD27 CD38 CD4 CD40LG CD44 CD5 CD69 CD8A CTLA4 CXCR3 CXCR5 FAS HAVCR2 ICOS IL7R KLRG1 LAG3 LAMP1 PDCD1 PTPRC SELL SELPLG TNFRSF14 TNFRSF18 TNFRSF4 TNFRSF9
